Paper: PMC3870968
Source: Rummagene, which extracts columns of genes from supplementary tables. Genes are given as human symbols even where the study used another organism, and not in the table's order.

Column: 1472-6807-13-26.pdf-6-a_B6db
Genes (5): PLAT GNAS SLC6A3 ARHGAP31 OAT
